Paper: PMC5856181
Source: Rummagene, which extracts columns of genes from supplementary tables. Genes are given as human symbols even where the study used another organism, and not in the table's order.

Column: sensors-18-00608.nxml--Data_Sets
Caption: same acceleration sensor measured both of them. Details of those datasets are presented in **Table 3**  Sensor time-series data included in eight prepared datasetsI1C1C2C3C4C5C6C7C8
Genes (6): C5, C2, C7, C6, C3, C4A
